Gene lists read by software from the paper's tables and supplementary files (Rummagene). Names were converted to human gene symbols, whatever the organism studied; row order is not kept.

Genes (1577): ARFGAP3, CFLAR, NFKBIZ, AGTPBP1, TM6SF1, OAT, OSTF1, DCAF17, GSE1, CCPG1, MAFG, HDAC4, TMBIM4, MICAL2, TYROBP, AGAP3, AHCYL2, GPR132, RCHY1, EHMT2, LBR, TMEM165, PPP4R2, SPOCK2, ERICH1, TSPAN18, OTULINL, ZNF182, PDLIM1, UTP25, RAB33B, MCEMP1, ARG1, B3GNT8, GRAP2, CD63, ARHGAP19, CTDSP1, SLA2, TMX1, RTF2, RNF146, CSNK1D, ZFP36, OSM, SMOX, N4BP2L2, ROCK1, TIPRL, MXD1, WTAP, TRIB2, RGS19, PHC1, PGAP6, AMN1, ZNF700, RAB32, UBL7, GTF2H2, TSPAN14, DNAJC5, P2RX1, SRI, CHUK, TRAM2, NMRK1, SUB1, STX3, ZDHHC3, ST3GAL5, B4GALT5, ISCA1, TK2, RAB5IF, UBA6, MAP4K4, LRRC8B, ST3GAL4, TENT2, GPR141, SLC12A6, GABARAPL1, HPS4, EXOC6, MXD3, ITGA1, TLR1, SAMD8, GMPR, GPR84, FAM8A1, CGAS, PRDX5, ARRB1, AFDN, DEGS1, KLHL15, HGF, FERMT3, SOCS3, ZBTB37, MTIF3, GPR65, ERGIC2, GNAZ, TMEM229B, NAMPT, FBXO30, LPIN1, FNDC3B, TREML1, SLC71A2, DACH1, HECW2, MCTS1, MGLL, PRDX3, GALNT7, NAV1, ATXN1, BCL2, NOP53, HERC4, GMCL1, NOL4L, IPMK, MLF2, GBE1, GGT1, SUMO1, ARPC5, PPP2R5A, TMED3, MUC16, LPGAT1, CLCN5, ARGLU1, SQOR, IRAK3, CHD1, PPIP5K2, ZNF281, MSL3, KLF10, JPT1, VWCE, ARPC2, TUT7, MIDEAS, CAMK2D, ZFC3H1, DHX57, TERF1, IMPDH1, MIB2, RASA2, CCDC126, USP9X, PRDX2, UBR3, CDKN2D, CLPB, SBK1, PXK, ENDOD1, SNAP23, VNN1, VASP, BRAT1, SAMSN1, SH2B3, ST20-MTHFS, SOS2, PNPLA1, APH1B, NUP58, NR3C2, B3GNT5, TAX1BP1, DPYD, TNFSF10, SPTA1, EIF4G3, SEC63, OAS2, TCF7L2, KIAA0825, USP15, CPEB4, PXN, ATXN7, CABIN1, RSBN1, CXCR1, BCL11A, PGD, LTBP1, NFE2, INTS6, ARRDC2, FCGR1A, FBXO41, KIAA0040, PPP1R12A, C1GALT1, RNF141, TXNRD2, TMEM273, PIGQ, RUFY3, TPM3, ZNF385A, ANXA3, TGIF1, CIITA, SLC49A4, GFI1B, TFG, PTP4A1, STAU2, DCAF12, BOD1L1, NFKBIA, CRAT, PPARGC1B, BCL3, GCA, RASGRF2, CCDC47, NCOA1, HEG1, ORMDL2, SCN9A, GPBAR1, LMBRD1, FASTKD4, TCAIM, GTF2IRD2, RBMXL1, CDK14, RBM19, GK, PLEC, PROSER1, CARMIL2, ATG3, DNAJC6, DNAJA1, PLPPR2, KDM2B, PDK2, SELL, CSF2RA, PHACTR1, JMJD6, STRN, TINF2, SYNJ2, CDC25B, MS4A6A, ZNF787, ZC3HAV1, SUCLG1, CMTM6, RORA, FCGR2B, ADGRG3, BTN3A2, ADD3, VTA1, CLIC1, NOD1, STK17A, IKZF2, ACVR1B, CLEC16A, CEBPB, NEDD4L, ZBTB39, GAS2L1, IFITM1, PPP2R3C, PATZ1, TCF7, CCR1, PLP2, ZNF852, CCR5, TIPARP, NUMB, NDUFAF7, IL1R2, ACSS1, SLC25A24, TP53I11, VCF1, GALNT4, HELB, PDZD8, KDM1A, NEURL4, UBXN2B, ACSL3, RBP7, SRP54, CRISP3, SLC22A23, FPR1, THAP5, UBL4A, IGF2BP2, AGFG1, TBC1D15, HNRNPH2, RABAC1, CMTM2, CD5, CHMP2B, MILR1, CYP27A1, CARD11, PLAAT4, RAB1A, WDR59, TRPS1, IFI16, GPAT4, LFNG, BACH2, CLEC4E, TDRD9, DYRK2, BST1, TRANK1, TTLL3, ZNF776, TBC1D23, PYGL, FAM177A1, CSGALNACT2, SLC12A9, CAMSAP1, CHST2, TRIP11, DNAJB11, MMP9, WDFY3, SPATA13, CREB5, HLA-DRB5, PITHD1, RASSF2, XRN1, RAB27A, MTMR1, PNPLA8, ST3GAL3, CCDC144A, SLC14A1, DUSP1, MYL9, PEA15, ZNF708, ALPL, EVI5, ZNF429, ANKRD50, CUL4B, SLC22A4, NAB1, ME2, LRG1, STX16, RASGRP1, CYP4V2, LCP1, KRAS, ZNF101, DYNLT1, ACP6, B4GALT3, RTN3, FBXO11, NLRC3, GLT1D1, PICALM, PITPNM2, UBASH3A, CHST15, CEACAM1, CDKN1B, PBXIP1, DAAM1, LCK, GMPR2, LHPP, GM2A, SLC22A15, SLC2A6, RUNDC3A, LMTK2, ARID5A, GCLC, TM9SF2, APBB1IP, ZNF106, BRI3BP, RPA1, LIMK2, POLE, FAM217B, DNMT1, ARL8A, DNPEP, SP100, AUTS2, RASA4, HCLS1, SPRY3, TENM1, SLC26A8, IL4R, DRAM2, CHCHD7, CAPZA1, PCNX1, THAP11, CDC42, RIN3, LILRB3, TMED8, DHRS13, RANGAP1, TMED5, GPR155, AP5B1, MT2A, KCNA3, CBFA2T3, GALT, SLC35E3, ITPR3, N4BP2L1, GNAI3, ACER3, ATP6V1C1, ZSWIM6, DNAJC3, SRGN, EIF4E3, COG2, ACSL4, RHOT1, CCDC141, PCMT1, ABTB3, BCL2L1, C2CD2L, PAXIP1, AP1G1, CKLF-CMTM1, NUDCD3, CLEC4D, SPTAN1, BEST1, CCR3, CDC40, PBX1, MAP3K1, H4C15, SLC25A44, TMEM158, GYG1, FCRL1, CDADC1, ACTR3, SLAMF7, TRABD2A, SERPINB1, RAC2, PRDM10, ULK2, NDEL1, TLR2, MAP2K6, SLC25A40, GRAMD1A, TBC1D17, RBMS1, CCNL1, SRPK1, CNEP1R1, IFRD1, ATP6V0D1, ATP9A, CX3CR1, ZNF780A, MEGF6, AGO4, DIAPH2, SNCA, OXER1, PAFAH1B1, FRMD4A, LYZ, AMPD2, GAPDH, RAP2C, ABHD5, RNF14, CXCR2, FAM20B, FBXO32, ABCC5, CCNH, PPP1CB, KLHL8, EXOC1, TIMP2, GALNT1, MARCHF5, NFATC2, AZIN1, USB1, B3GNT2, CD8A, ZNF710, S100A9, AHNAK, PGK1, TGM2, DST, ZFYVE16, ANKRD9, SLC1A5, SH3GLB1, IVNS1ABP, S100A12, SIGLEC10, STARD9, SEC31B, ARHGAP26, MCTP2, KIDINS220, MTHFS, VAV3, KPNA4, SIDT2, IL1B, TTC7B, CST7, EDC4, CBX3, PHIP, HSPA1A, PPM1M, RHOU, ABCC3, SLC9A8, CTDP1, ACTR2, PFKFB3, TRAF1, CFL1, UBE2J1, S1PR4, BTN2A2, ERLIN1, APOBEC3D, IL10RB, ITGB5, ZNF354A, DOCK10, ATP6V0E1, GPI, BPI, SF3B6, STEAP4, ABLIM1, ELF2, DAPK1, IL18R1, EMB, PSTPIP2, GLOD4, ABLIM3, TMEM167B, CD14, SRC, IL1RAP, IL6ST, NDST2, TTN, PADI2, CLIP2, SLC16A6, TSEN34, MNDA, KIF22, EXT1, NSUN7, MPZL3, FHL1, FAM117B, NUP205, PLIN3, HTATIP2, APOBEC3A, HLA-DMB, CREBL2, GMFG, PHTF1, NABP1, SPECC1, PLSCR1, MANSC1, NEK9, LRPPRC, C19orf38, FBXW2, SIGLEC9, SLC46A3, OSBPL8, NOPCHAP1, BTNL8, STRADA, EMC2, KLF7, CLCN7, PELI1, IFIT1B, CASP1, ENTPD7, CSF1, KCNE1, ALPK1, POMP, TMEM170B, SNX15, TRIM10, LRRC8D, MOSPD2, ITPK1, RASGRP4, ARID3A, JARID2, CARD6, MTHFD1, P2RY10, PEF1, FUT7, DNASE2, WDR81, GOLGA3, IQCE, RAB10, IL1RN, CD7, TJP2, METTL9, ARHGEF10L, CLUH, SEC23A, GASK1B, LYST, SLC38A2, FCER1G, KRT1, PPP1R16B, ZBTB25, HRH2, MMS19, ZNF831, NPL, PADI4, GLCCI1, EPB42, ATP5MF, CLEC12A, JAZF1, PROK2, BRF1, RLIM, JUNB, CD82, CISH, ZNF564, PRR13, MKNK1, PIK3CB, EIF2D, OASL, IRS2, AZI2, XRRA1, ITPRID2, PPM1L, TTC21B, SELPLG, FPR2, CPNE2, SLC71A1, CD55, TJAP1, DNTTIP2, CDC73, VPS36, SERINC1, KANK2, STAT3, LAX1, CARD16, NRBF2, LACTB, POLI, CASP4, ZNF267, SOX6, C1GALT1C1, CD59, NCOA4, ECSIT, NATD1, SCML4, MLLT1, SETD5, LMNB1, PLEKHO1, OR2W3, TTC39C, NPIPA1, RALGAPA2, GCLM, CAP1, BCL2A1, GOLM2, KAT6A, ZNF282, CD163, CHML, ADCY9, PSMA6, QTMAN, PHC2, CA2, NPRL3, KLHL9, SLC48A1, NGLY1, NUP133, ABCB10, NUTF2, FKBP1A, CARS2, EIF2AK2, TXN, DDX10, TPK1, CEP135, GID4, NMI, PIEZO1, PLXDC2, PRDM5, MXI1, JAK3, MAP3K14, HMGB2, SLK, ORMDL3, TAF7, OSBP2, MARCHF8, CYP1B1, ZNF254, ARL6IP6, XPO6, FTO, CCND3, EBLN2, CSF3R, GUCD1, FECH, CSF1R, IER3, MRNIP, NIN, MEGF9, PRPF18, PTGER4, LAT, CUX1, PLB1, CRY2, TMEM33, DPY19L3, UBE2O, FBXO38, RTN1, NIBAN3, ATP10A, MGAT5, FHIP1B, METRNL, ABCC4, FFAR2, TSC22D1, SEC16A, LGALS8, CKLF, HDAC6, NFKB1, CCDC71L, STX11, RIT1, PCYT1A, RGCC, PIK3CG, DCUN1D3, SH3BP5, NARF, COBLL1, ARID4A, LAT2, GLIPR2, HIPK2, PAQR8, DEFA1, E2F3, MON2, PTPN2, FLOT2, TAOK1, CARS1, DNTTIP1, SFI1, UBLCP1, MAPK14, IMPA2, CAB39, NLRP12, SIGLEC14, TREML2, TAMM41, CHIC2, APOL3, RAB21, H6PD, MXD4, MSRA, PGS1, RABGEF1, CEBPA, GADD45A, HLX, EEF2K, PRKAR2A, SMAD3, DYRK1B, DAPK2, SIGLEC5, PTGS1, DENND10, ZNF445, RUBCNL, IL18RAP, PTK2, NCF4, SLC2A3, CLN6, PEAK3, SH3RF3, UPP1, RB1CC1, KYAT3, GPCPD1, JAML, UBB, ITGB7, NQO2, ELMOD2, CTSH, ERI1, DSE, QSOX1, FLOT1, SFXN5, TET2, S100P, RAB19, CYBA, FBXO3, ABHD13, RALB, ATP13A3, RNF144A, TTC7A, RPH3A, PKD1, IL1R1, KLHL2, CHMP2A, TWF1, CLIP1, HEBP2, P2RY13, TMEM268, MPRIP, SLC6A8, TRPM6, MIA2, NUP210, NFIL3, MTMR10, ADA2, CEMIP2, DDX59, FGD4, PCGF3, ATP11B, RFLNB, CD2BP2, FAR1, GNB5, C18orf32, RIPK3, RGS18, PFKP, ALOX5AP, FBXO33, CCDC50, RHOG, NELL2, TRIM28, AGL, GNG5, ARL11, BCLAF3, CSRNP1, ACSL6, ZNF107, STARD7, RB1, TUBA4A, SEMA3C, ZMYM5, CAPG, GTF2H2C, TMCC2, LDHA, BCAM, SLC38A1, TSNAX, PDE4DIP, TANK, HSH2D, NAIP, CCDC82, ELK4, SIPA1L2, SIRPA, LIG4, BASP1, GATA2, GAS7, CNN2, SRP9, FBXL5, TRAF3, LETM1, MFHAS1, SKAP2, SPTLC1, MTMR6, DDX19A, IFFO2, NEMF, AIM2, CHID1, NANS, PIM3, ZNF438, LY9, LRPAP1, GRK6, PHF20L1, NRDC, BLOC1S1, WSB1, PAX5, STK17B, ACACB, ZNF189, ARB2A, IFNAR1, EXOC5, SESN2, SIRPB1, CA1, CAPRIN2, CCDC9, PLIN4, ST6GAL1, SNX13, UCHL5, DLD, MPZL1, L3MBTL2, CCR4, S100A11, VAPA, RAB18, APOBEC3F, IFI27, MOB1B, MICAL1, CD58, NCAPD3, SSBP4, PRDX6, MKI67, PJA2, P2RX7, TPST1, MAPK13, ITGAM, TMEM91, PTPRC, P2RY8, FEM1C, RAB2A, ATF6, HIF1A, USP38, ABCA5, SIAH2, HSBP1, TMX4, BLTP3A, PHF21A, PLXND1, PPP1R3D, STXBP5, KIF1B, AKIRIN2, MBOAT1, FAM228B, NUFIP2, COX7A2L, C1orf162, LILRA6, DNHD1, KCNJ2, PFKFB2, XPO7, SLC25A39, TDP1, SBNO2, SLC6A6, PIK3AP1, FLT3LG, ZNF552, FCMR, ARHGAP15, TYW5, ANK1, DIS3L, BCL9L, ANKRD22, MTSS1, GNG2, SAT1, SAP30L, ESPN, LBH, CTBS, ZDHHC17, PLVAP, YIPF1, HSDL2, BRAF, KEL, LONP1, LAMTOR3, USP47, CBFA2T2, DYSF, NUDT16, NCBP3, UBA3, HIP1, PIK3C2B, VNN2, EIF3B, CEACAM4, LRRN1, MMP25, RILPL1, TOM1, GMFB, CAPN5, ETV6, HVCN1, IDI1, UBFD1, TENT5C, XBP1, TLK2, TCOF1, TRIB1, KNTC1, ARID4B, ST6GALNAC4, FCGR2A, DDX54, SEC22B, TRAPPC1, VARS1, UTY, PTEN, MAP3K7CL, AHSP, ANO10, LPXN, TGFA, TMEM260, SH3PXD2A, ETS2, BHLHE40, RAB8B, RIPOR1, TBC1D8, TP53INP1, TM9SF3, SSBP3, CKAP4, OSBPL9, TIAM1, C9orf72, SETD1A, RBAK, PGM2, CLASRP, AGAP4, CCR2, ZC3H12D, CYBB, VPS54, ACAP1, ANXA1, PAFAH2, BLTP1, LRBA, CCNJL, BCL6, LTA4H, SPTLC2, TRAPPC6B, PLD1, MTARC1, LPCAT3, RGS2, OSCAR, RAB3IL1, CYBC1, CD4, PRUNE2, SPTB, CEBPZOS, GPR27, HELZ, MMP8, RAP1GAP, SLFN5, SULT1B1, BKGD, NIBAN2, CAT, PCNX2, MARCHF7, SLC39A1, ATP8B2, POR, MRC2, ADAM9, EML4, LIN7A, CSAD, HSD17B12, PEX26, SH3YL1, CHMP7, SLC36A4, MAN1C1, SEC24A, HAPSTR1, TMTC2, NLRC4, CLSTN1, ENY2, TBC1D9, ARRB2, GATA3, MCTP1, MBD3, SLC12A7, GATD1, S100A4, ODF2, MGST1, STAG1, TSPO, DDB2, PRAM1, MADD, TMEM41B, JAK2, CLEC5A, THOC5, CD177, DTNBP1, ADAM19, CDA, LOXHD1, NEK6, ITPKC, CYRIB, CA4, P4HTM, OTX1, PIK3C3, GPR146, TNFSF13, MGAT4A, LTB4R, ENTPD5, MRTFB, ADM, FOXO4, SIDT1, NFIX, NBN, GTF2A2, MYL12A, ASNSD1, INF2, CD86, PPP1R3B, TRIR, CAMTA2, NOM1, UXS1, LRRFIP2, WDR45, MLKL, HBM, CHD7, TNIP2, RHOB, CEBPD, CLK1, TANC2, S100A6, IRAG1, AGAP2, MCMBP, RAB43, TRPM2, UBA52, KLF6, HP, ACSL1, EEIG1, IQSEC1, MARCKS, TLR6, RNASE2, PLXNC1, ASPH, KLF1, CHURC1, SNX18, VAMP3, CTNND1, CLASP1, MMADHC, DGAT2, RTL6, CR1, SP110, ZNF486, PGM1, MED25, SYTL3, LEF1, GBP4, ATIC, RCAN3, MAPK3, NSMAF, TBC1D14, PPP2R2A, GDPD5, GTPBP1, LDLRAP1, RILP, ALOX5, MTMR3, TLR8, MDM4, KCNJ15, VCAN, AFF2, GNG10, IL17RA, ARHGEF12, SLA, MBD2, N4BP1, ZNF407, ZDHHC20, GK5, STAT5B, CSTA, SEPHS2, FOSL2, PLK3, ENTPD1, CTDSPL, CLU, DOK3, MAPRE1, ST6GALNAC3, F5, RBPJ, PIGX, TNPO3, RELCH, CPD, SYNE1, WASHC3, IFNGR1, SLMAP, PRMT7, PEAK1, DDX60L, CTTN, SVIL, TGFBR1, SNX6, ULK3, TRAPPC5, MTF1, SBF2, CAPZA2, SARM1, H2AC6, FLCN, ORM1, XPO4, CDC42EP3, MIER1, ENTPD4, TMEM167A, BAZ1A, CAD, TLR4, APAF1, PPP1R10, SCRN1, PCDH9, RFX5, MEF2A, C1RL, NTNG2, LIPN, CYSTM1, TLR5, HCK, GOLGA8B, SPPL2B, CYP4F3, ROPN1L, ANKH, TASOR, IFNGR2, SLC9D1, UBE2D1, S100A8, INSIG2, ATN1, TPGS2, H3C10, ZNF827, IRF4, CLK4, AP3B1, MIDN, OBSCN, SH3BP5L, SELENBP1, APBA3, MGAM, RDH11, KBTBD2, STXBP3, PRPF38B, SLC20A1, ESYT1, PDCD6IP, NIPAL3, QPCT, SSH1, ECPAS, IRAK4, PTPN22, RNF149, MSRB1, LGALS3, SLC11A1, SLCO4C1, GLTP, VPS29, BMX, SLC16A3, DMTN, FBXL13, RBM3, TRIM35, TNFAIP6, TMEM120A, RABL2B, PPP6R3, PLBD1, ECHDC2, ANPEP, DNAJA4, PDZK1IP1, SPECC1L, NECTIN1, ARAP2, IPO5, TNS1, PSMC6, SKIL, MICU1, ITGA2B, ALAS2, SPPL2A, CD164, KIF5B, E4F1, SLC1A3, ACVR1, PHOSPHO1, RNF13, NT5C2, CHSY1, EPC2, ZMYM2, GAB2, TRIO, GBGT1, ATP11A, SLC6A9, FCAR, MYL6, USP3, AQP9, WASHC4, FKBP5, ST6GALNAC6, MME, LILRA5, RBM47, PFKFB4, SLC4A1AP, CWF19L1, NOMO2, CD44, STOM, CD6, DPYSL2, CNNM2, APMAP, SMYD2, HOOK3, CNIH4, KREMEN1, PRPF19, FANCA, RNF123, KLRG1, PATJ, AVIL, LAMTOR5, ARL10, FAF2, HK3, KDM7A, GALNT6, SMPD3, GPR160, GYS1, DDAH2, CMTM1, FOLR3, GTF2B, GADD45B, PRF1, ARLN, TRIM25, HYCC2, HAT1, ADORA2A, SLC25A38, BTN3A3, TNFSF13B, SNX3, SMYD4, PAGR1, DDX41, ACSS3, VCPKMT, CACUL1, RSPRY1, PGLYRP1, IQGAP1, SPN, FARP2, PCSK6, GATA1, PPDPF, SIK2, NDST1, RGL4, SPI1, IL7R, YTHDF3, BCL11B, UBAP1L, PLCG1, SRSF9, ARHGAP24, PGAM1, GCNT1, RP2, TRIQK, USP31, VASH1, PLIN5, UGCG, HIVEP3, PPM1B, FES, LPCAT2, CDIP1, TNFRSF9, IL21R, SDCBP, DBNL, NIBAN1, PPIG, PI3, ANK3, KLHDC4, PTPN12, TBCEL, LIN54, ARPC3, FNDC3A, BNIP2, SLC37A3, RNF24, ZNF319, EHD3
Column: Supplementary_Data3.xlsx-Table_SII-Table_SII_Significantly_regulated_mRNAs_in_the_intra-group_comparison
Caption: the VAG-group, respectively. Of these, 1047 mRNAs (TIVA) and 399 mRNAs (VAG) were agent-specific (**Table SII**)  Supporting Data

Genes (941): THBD, RNF146, CABIN1, RCAN3, RALGAPA2, LRBA, NDUFA10, RUBCNL, CYP1B1, TCF7, FCAR, ZDHHC3, RMND5A, CDKN2D, RCBTB2, E2F3, CAMK4, PITHD1, MAPK1IP1L, CR1, ZNF276, SH3RF3, KMT5A, MSRA, SCML4, ARHGEF40, AGFG1, PCSK7, LILRB3, STX11, KCNB1, XRCC6, TMEM170B, NIBAN2, IQSEC1, ST3GAL6, VNN1, NCLN, IKZF2, FURIN, POLH, GBGT1, LBR, ACAP1, PRKACB, SNX18, SALL3, TMED8, EEIG1, IER5, PTEN, PCNP, PEAK3, CNTNAP3B, BTN3A2, IL4R, SORT1, ARID3A, ACSL3, METTL14, P2RY8, NLRC4, VPS13C, CD58, TRIM25, HDAC2, STOM, ENTPD7, FBN1, PLEKHO1, ARAP2, SIGLEC9, VPS41, CHRNA7, MMP8, SCLT1, SLC2A3, TRABD2A, ETS2, MS4A1, CANT1, SLC16A3, PFKFB4, GRK3, GIMAP7, S100A9, SERBP1, PHACTR2, NUP43, ALDH5A1, KCNC4, MCTP2, ULK2, MAP3K14, WIPI1, GPR27, ITIH5, RPAP3, F5, SLC25A44, NPM1, PPP1R9B, TENM1, RGS2, PPP1CC, PRDM8, BRI3BP, PTCD3, STIL, B3GNT5, PANX2, CACNA1E, FBXL5, UBXN2B, NDST2, DACH1, GRB10, BLTP2, SHANK2, FRMD4B, HLA-DQA1, UHRF2, RPL34, CYTIP, FKBP5, RPSA, DDHD1, PBXIP1, MANSC1, NFX1, RSBN1, HDAC4, HLA-DRB5, XAF1, NATD1, LIN54, S100A8, TYW5, CBFA2T3, RPL23, FNDC3A, ABCA13, ANO10, EVL, MAP2K6, SDCBP, KLF9, BCL2, NQO2, SND1, SGK1, P2RX1, GPR132, CCDC71L, MXD3, GGA2, SLC9A8, ERAP1, ANKRD33B, RASGRP1, TRIB1, ARLN, CPD, TSHZ3, CD5, ERLIN1, PRKX, MXD1, CAB39, VNN2, IVNS1ABP, SSBP2, SPTLC2, CYBC1, ZFP36L2, UBTF, BCL6, MUC12, GALNT2, CD74, OSCAR, LPXN, JDP2, GRAMD1A, APOBEC3C, RPL41, DCAF16, LDLRAP1, NUCLEOLIN, BRPF1, PDE4B, DNAJC10, NAP1L4, CDC25B, TGFBI, SLC37A3, RBMS1, SIGLEC5, DGAT2, RUNDC1, CASS4, PGD, DHRS9, SGMS2, NAMPT, PCNT, NIPAL3, CACNA1D, CD4, AIF1, ZNF445, PLIN3, ST3GAL4, FCMR, ZC3HAV1, CMTM1, CHI3L1, RALB, FAM53B, PIGB, ZNF429, ANKRD50, SPTBN1, PATJ, AMPD2, MSL3, CTSD, RPP14, CACNA1A, KLF12, NHSL2, NABP1, CNIH4, XPC, ADSS2, CLEC4E, DSE, IFIT3, SLC9D1, MAN2A2, MUC3A, LY75, ZBTB16, HSP90AB1, HIP1, HYDIN, THEMIS, LILRA5, AJAP1, RAB11FIP4, AKAP11, ZNF787, LEF1, ALPL, CPVL, TIPARP, TRPS1, RB1CC1, TUBA4A, RRBP1, BCL11B, SLC46A3, SLC49A4, ZNF254, ACSL1, NBPF19, RNASEH2B, SPN, KDM3A, CAMK2D, SERPINB1, LIPA, AUTS2, PPTC7, PTMA, SBNO2, EXOC6, LY9, CLEC4D, TPM4, RAB33B, MTHFS, ADIPOR2, AZIN1, CCND3, MUC4, NAB1, MLKL, NDST1, ADA2, AHNAK, CRTAP, NFIL3, EPHB1, NTRK3, HS3ST3B1, CTSC, PIM3, HIF1A, FPR2, SYNE1, AZI2, BAZ1A, ANKRD36, NAIP, SERINC5, SESN3, DDX24, AACS, HDGFL3, MUC5AC, B4GALT4, CASP4, BHLHE40, TLCD4, TBC1D8, PSTPIP2, LGALS8, DCAF1, LRRN1, CRK, DAAM2, GNG2, ARHGAP17, PGLYRP1, CGAS, CHUK, HMGB2, DOCK10, INPP4B, DPYSL2, RAB24, WDR81, PRMT2IP, CTDP1, UBE2G2, RPH3A, ADM, JAK3, ITGAL, BAZ1B, NCOA4, MLLT1, RHOB, PAXBP1, HLX, HVCN1, CKAP4, RGL4, KCNK12, PHTF1, RPS27, ABCC1, CYSTM1, TNFAIP3, MYOF, PTGER4, ABHD13, FMN1, GNG10, CD163, NCKAP5L, HELZ2, CEBPZOS, CX3CR1, SRGN, SAMD8, DYSF, ZCCHC2, PADI2, SLC5A3, SLC36A4, MDFIC, ZKSCAN8, DUSP22, LRG1, TBC1D14, FGL2, CD6, DEGS1, RGS19, FOS, ARRB1, HK3, NOP53, PTP4A1, RPL17, NSUN7, RFLNB, MTARC1, ADARB2, NARF, KLF6, S100A6, TRAF1, SAMHD1, TP53, SLC38A5, TMEM185B, ERI1, TPST1, HMCN2, SPATA13, CAP1, FOSL2, TMEM120A, PLK3, FMNL3, MAEA, WDFY3, PPP1R3E, SLC7A6, IL1RAP, GPR155, PYGL, RBM14, AGAP2, PA2G4, GTF2H2C, ASPH, NCF4, BIRC3, KLHL2, PPCDC, SET, KAZN, HSH2D, LDHA, MMP9, LMTK2, ABHD5, DGKH, FUT7, RPS3, P2RY10, METRNL, BTNL8, CBLL1, PELI1, KCNJ15, SUMF2, EXT1, NBEAL2, OSBPL9, TBC1D4, ARHGAP24, RIN3, ARB2A, METTL9, RPS8, HIPK2, TAP2, PLOD1, LILRA6, TAF8, ABCA5, CEBPD, EIF4E3, ANKRD52, ABCA1, POLR2A, SYAP1, CD96, RPS24, TLR4, PGM1, GADD45B, UBA2, DGAT1, RAB27A, BTN3A1, EIF4G3, HAT1, FARP1, HMOX2, PLBD1, SLC39A10, SH2B3, PXYLP1, ADAM19, CD55, ATP8B2, PFKFB3, ADAM8, RPL7, BMX, HLA-DMA, ITGAM, ZNF467, ZNF319, AQP9, SULT1B1, LIMK2, SLC7A6OS, TRANK1, CEACAM1, EVI2A, PTAFR, FBXW2, YIPF1, HLA-DRA, ATP13A3, IRF2BPL, AGTPBP1, KIF1B, MTMR3, PFKFB2, PGAP6, FAM78A, SNX1, SIPA1L2, RPL35A, MAPK14, GBP4, H6PD, FLOT2, NFKBIA, LRFN1, ACVR1B, IL7R, IL32, PLSCR1, HLA-DMB, CDK14, DUSP7, IL1R1, CLEC2B, PARP15, TTN, SLC11A1, CSGALNACT2, SH3BP5, NAP1L1, HGF, RPS23, ZC3H3, CSNK1D, LRRFIP2, MIDN, PDZD8, ALMS1, TMTC1, EEF2, ST3GAL5, PLIN5, TMEM91, CNOT9, CARD19, GBP1, HLA-DPA1, ALDH7A1, SYTL3, SSH1, NAGK, MAN2A1, GRIN2B, RPS7, RAB5IF, UGCG, C19orf38, FUNDC2, MARCKS, BCL9L, CARD6, CD28, GPR174, ATP11A, S100P, ST6GAL1, PPP1R3D, HLA-DRB1, ZNF230, IL2RB, RASA3, CHMP7, MUC17, TESPA1, FZD8, CCR3, RAB43, DOK2, ANP32B, KARS1, WTIP, ARID5A, CRISP3, XBP1, ATP6V1C1, PCNX1, SLC44A1, CD3E, PKN2, MUC16, CYP4F3, QSOX1, HYCC2, SMC3, KIAA0040, S100A12, TREML2, TRPM2, STK17A, MICAL2, SLA, ARK2C, ARG1, MEF2A, DHRS13, EIF3B, BCOR, ESCO1, CCR4, HSPA1B, LDHB, ZNG1A, FLACC1, HRH2, RPL26, SMAP2, RAB11FIP1, MS4A7, ZNF236, ZNF438, FLOT1, GNG5, NKG7, ATP9A, RNF144B, LUC7L3, CREBL2, LRRC8B, CDA, IRF4, TLR8, ALOX5, SMAD3, ARL8A, SLC25A40, POLL, IFIH1, GK, CST7, TRERF1, BTF3, IDI1, RPL3, BNIP2, HNRNPUL2, RPS17, CREB5, EPPK1, PKNOX1, CSF1R, CAND1, PPP4R2, G3BP1, NDEL1, BPI, CUX1, B3GNT2, GFOD1, PTPN22, FNBP4, SPOCK2, MKNK1, TRIM24, KLRD1, GPAT4, SAMSN1, KIAA1958, POR, SRPK1, ZMIZ1, SFXN5, CSRNP1, PXN, RASA2, DDX60, PLEKHG3, MAFG, SH3GLB1, TLR5, C1RL, RBPJ, ERCC6, IRS2, IFI16, MAPK3, PCGF3, TIMM10B, CEBPB, P2RX7, ATF7IP, GADD45A, OAS2, GBP5, RPL22, MILR1, PECAM1, RHOU, KCTD7, STARD7, ZNF281, QPCT, KAT6A, SRSF8, PDE4D, TBC1D15, NTNG2, APOL3, OGFRL1, TANC2, RPL31, VPS9D1, BCL2A1, IFNGR1, SPEN, WSB1, JUNB, LIMS1, BASP1, B4GALT5, PLEKHG2, POU2F2, ABCA2, CD300LB, PI3, CYSLTR1, GAPDH, SOCS3, BEST1, ERV3-1, USB1, KCNC1, OXNAD1, NFATC3, LARS1, GRIK4, ZNF710, WDR6, DUSP3, CNTRL, TLR2, CD82, CHST2, BTN3A3, CEACAM4, NUP210, LMNB1, ENTPD1, PLCG1, TNPO3, CD52, PHC2, IL18R1, PHACTR1, RAB5A, FHIP2A, THUMPD1, TMEM260, IFIT2, CHSY1, ADGRG3, CYBA, OSBPL3, FNDC3B, FEM1C, RBM47, IL17RA, REPIN1, CD86, LATS2, TMEM165, DENND4C, RPL14, CD33, MAGI2, CHD7, MGAM, INTS6, TNFAIP2, MPZL3, SUPT5H, ITGA4, THBS1, MSRB1, KCNMA1, GYG1, RLIM, FES, BCL3, PIEZO1, PADI4, PEA15, ITGB1, TMOD2, ZFYVE16, SRSF7, PXK, POU3F3, ABCC5, KCNE1, EEF1A1, TC2N, GTF2H2, SLC71A2, RAD50, PABPC4, FAM13A, SLCO4C1, SNTB2, TP53I11, PTPN2, CCDC88C, SRA1, RSL1D1, ARRDC3, ITPKB, IFIT1, TSPO, ATP11B, RIPOR1, CDC42EP3, GPR141, MYL4, LTB, RYR3, MTR, CXCR1, IRF2BP2, GTPBP1, CLC, ROPN1L, MMP25, SDK1, MAML2, GZMB, FCER1G, IFITM3, BST1, ANKRD22, DOK3, CYP27A1, ITFG2, IFIT1B, LTB4R, WDR37, KREMEN1, UPP1, VAPA, TCF20, POU5F2, CD177, TRIQK, IRAG2, LFNG, PLB1, CDK5R1, NFKBIZ, SMOX, LAMTOR5, CD59, RPS6KA5, CCDC144A, LBH, MATR3, MIDEAS, HECW2, TGFA, ABL2, MOB3C, KIF2A, EIF2AK2, TSEN34, ALOX5AP, DUSP1, TM6SF1, NLRP3, SLC22A15, SIGLEC10, SRGAP1, CHD1, SRSF6, IMPA2, DPY19L3, GPR160, SLC26A8, OTUD7A, STK17B, CIITA, ANXA3, GM2A, PGS1, NOSIP, SKIL, APMAP, PARP12, IL1R2, PLXNC1, PPP1R3B, GIMAP5, HP, TBKBP1, MCEMP1, MPEG1, PAM, PROK2, RNF149, HEBP2, ESYT1, CEMIP2, IL18RAP, EMB, GCA, FAM217B, ZNF117, ARHGAP25, RABGEF1, TNFSF13B, NECTIN1, RPL11, IFNAR1, BACH2, WWP1, LHFPL2, IRAK3, GK5, FGD4, PRUNE2, CBX4, ACSL4, PIGX, CPEB4, MPPE1, HLA-DPB1, EEIG2, KBTBD7, QTMAN, GANAB, ITGB7, SLC38A2
Column: Supplementary_Data3.xlsx-Table_SII-Unnamed_6
Caption: the VAG-group, respectively. Of these, 1047 mRNAs (TIVA) and 399 mRNAs (VAG) were agent-specific (**Table SII**)  Supporting Data

Genes (9): VMP1, CORO1A, VIM, DENND3, HIPK2, BCL9L, ZNF207, RASSF2, BCL2
Column: or-49-02-08465.nxml--Unnamed_1
Caption: for of the DGE analysis. Those remaining significantly regulated target mRNAs are presented in **Table V**  Target-mRNAs identified in silico and verified in the DGE of the intra-group comparisonmRNAHIPK2BCL9LBCL2TYW5PHACTR2TMEM170BSSBP2SPN (CD43)SPATA13SLC46A3RNF165P2RX7 (P2X7)MUC4MDFICKLRD1GPR27EXOC6EVLDGKHCTSCBEST1AUTS2ASPHALDH5A1AACS

Genes (21): EVL, TYW5, SLC46A3, KLRD1, MDFIC, AUTS2, PHACTR2, EXOC6, BEST1, ASPH, MUC4, TMEM170B, DGKH, AACS, CTSC, ALDH5A1, BCL9L, SSBP2, GPR27, SPATA13, ARK2C
Column: or-49-02-08465.nxml--Target_mRNA

Paper: PMC9813548
